Paper: PMC12337393
Source: Rummagene, which extracts columns of genes from supplementary tables. Genes are given as human symbols even where the study used another organism, and not in the table's order.

Column: 13046_2025_3498_MOESM2_ESM.docx-4-Unnamed_0
Genes (21): ALAS1, AMT, AOC2, AOC3, CHDH, CTH, DLD, DMGDH, GATM, GCAT, GLDC, GLYCTK, MAOA, PHGDH, PIPOX, PSAT1, PSPH, SARDH, SHMT1, SHMT2, SRR
